Gene lists read by software from the paper's tables and supplementary files (Rummagene). Names were converted to human gene symbols, whatever the organism studied; row order is not kept.

Genes (7): ALAD, CIITA, CRB1, IL4R, MCPH1, NPHS2, TP53BP1
Column: 41598_2020_Article_59110.nxml--Gene_name
Caption: this analysis, we found amino acid changes in 17 genes suggesting disease-related mutation (Table **3**)  Genes with disease and its’ mutation in mandrillALADCIITACRB1IL4RMCPH1NPHS2TP53BP1

Paper: PMC7016171
